Paper: PMC6997537
Source: Rummagene, which extracts columns of genes from supplementary tables. Genes are given as human symbols even where the study used another organism, and not in the table's order.

Column: DataSheet_1.docx-0-Table_S1_Sequences_of_primer_used_in_the_study
Caption: glyceraldehyde-3-phosphate dehydrogenase, (Livak and Schmittgen, 2001). All the primers for RT-qPCR are shown in **Table S1**  Click here for additional data file
Genes (31): ANTXR2 BMP4 CDH23 CLPB CRTC1 DDX49 DKC1 ELOVL4 EPHB3 FAAH2 FBXL20 FGF9 FRMPD3 FRY GM2A GNA12 GPC3 GPC4 HSD17B12 KCNAB2 LIF LIMA1 NEXN NFYC RXRA SERPINC1 SMG7 TAF7L TMLHE ZBTB16 ZMAT5
